Paper: PMC11297557
Source: Rummagene, which extracts columns of genes from supplementary tables. Genes are given as human symbols even where the study used another organism, and not in the table's order.

Column: mmc1.pdf-1-P_SLC34A1; mmc2.pdf-8-P_SLC34A1
Genes (13): ALDH1L1 COBLL1 CYS1 DPEP1 FCGBP FUT9 GAL3ST1 GJB1 ITGA2 NPC1L1 PCSK9 PKHD1 PLAGL1

Column: mmc1.pdf-1-SLC34A1EN2; mmc2.pdf-8-SLC34A1EN2
Genes (17): ANKS4B CDH16 CYS1 DDC DPP4 GAL3ST1 GLIS3 HNF1A KCNJ1 KCNJ16 NCKAP5 PCSK9 PITX2 PKHD1 SLC39A5 SLC44A3 XKR7

Column: mmc1.pdf-2-DPEP1_COBLL1; mmc2.pdf-9-DPEP1_COBLL1
Genes (5): EIF3M FGFR4 IGFBP4 IRX3 PLAGL1

Column: mmc1.pdf-3-TRH; mmc2.pdf-10-TRH
Genes (12): CACNG4 CAMK2A EPS8 HOMER2 PLCB1 PRODH RELN SHANK2 SLC17A6 SLC1A1 SLC7A11 SYT1

Column: mmc1.pdf-8-Unnamed_0; mmc2.pdf-15-Unnamed_0
Genes (12): CLCN5 CLDN19 KCNJ16 LRP2 MET MUC1 NPHS2 PKHD1 SCNN1G SLC12A1 SLC34A1 SLC4A4
